Source: Rummagene, which extracts columns of genes from supplementary tables. Genes are given as human symbols even where the study used another organism, and not in the table's order.

Genes (8): C2, EPHB2, EPS8L2, FOXQ1, G3BP2, PMEPA1, PTMA, RAB43
Column: 41419_2025_7929_MOESM3_ESM.xlsx-Fig6-Unnamed_1

Paper: PMC12335500
